Paper: PMC8493693
Source: Rummagene, which extracts columns of genes from supplementary tables. Genes are given as human symbols even where the study used another organism, and not in the table's order.

Column: 10194_2021_1285_MOESM1_ESM.docx-0-Interictal_vs_Healthy_1
Caption: (IL1B) was implicated at the top of the differentially expressed (DE) gene list (Table **S1**)  Additional file 1: Table S1. Top 20 differentially expressed genes in PBMCs comparing interictal and healthy control samples. Avg rank: average rank of p-value and fold change ranks; ID: Ensembl gene identifier. Table S2. Top 20 differentially expressed genes in PBMCs comparing interictal and ictal samples. Avg rank: average rank of p-value and fold change ranks; ID: Ensembl gene identifier. Table S3. Top 20 differentially expressed genes in PBMCs comparing ictal and healthy control samples. Avg rank: average rank of p-value and fold change ranks; ID: Ensembl gene identifier
Genes (16): EGR1 ID1 G0S2 IL1B CXCL8 PTGS2 CD83 CXCL1 PTX3 TNF EREG TMEM52B PPP1R15A AREG BCL2A1 SLPI

Column: 10194_2021_1285_MOESM1_ESM.docx-0-Interictal_vs_Healthy_6
Genes (18): TNF PTX3 CXCL8 CD83 SLPI ADRA2B EREG AREG IL1B BCL2A1 CCL4 CCL3L1 TMEM52B G0S2 CXCL1 EGR1 CCL3L3 PPP1R15A

Column: 10194_2021_1285_MOESM1_ESM.docx-1-Ictal_vs_Interictal_1
Genes (16): RAB3B GNG5B HNRNPCL1 HS3ST3A1 SMCR8 LRRC71 OR10G2 TEK CKLF-CMTM1 PRPS1L1 IL20RA PIWIL1 SCT HES2 ID1 BHLHA15

Column: 10194_2021_1285_MOESM1_ESM.docx-1-Ictal_vs_Interictal_6
Genes (15): TEK CKLF-CMTM1 SCT PIWIL1 GNG5B HS3ST3A1 LRRC71 IL20RA RAB3B BHLHA15 HES2 SMCR8 PRPS1L1 OR10G2 HNRNPCL1

Column: 10194_2021_1285_MOESM1_ESM.docx-2-Ictal_vs_Healthy_1
Genes (14): G0S2 OLR1 ID1 EREG IL1B CXCL8 PTGS2 CXCL2 CXCL1 TMEM52B EGR1 CXCL3 TNF CD83

Column: 10194_2021_1285_MOESM1_ESM.docx-2-Ictal_vs_Healthy_6
Genes (18): CCL3L1 CXCL3 CCL3 CXCL8 CCL4 CCL3L3 CCL4L2 G0S2 CXCL1 TMEM52B CD83 EREG IL1B EGR1 OLR1 CXCL2 TNF CCL4L1
